Paper: PMC13537991
Gene lists read by software from the paper's tables and supplementary files (Rummagene). Names were converted to human gene symbols, whatever the organism studied; row order is not kept.

Column: SupplementaryFile2.xlsx-Supplementary_Table_2-Supplementary_Table_5_Primer_information_for_quantitative_real-time_PCR
Genes (9): PKD1 CDC25B BRSK2 MUC5B GAPDH TOLLIP FOXA2 WEE1 MYC
